Source: Rummagene, which extracts columns of genes from supplementary tables. Genes are given as human symbols even where the study used another organism, and not in the table's order.

Genes (618): ADRA2C, PPARA, ADRA1D, PRKCG, PLCB1, NCOR2, CYP3A4, NOX4, RARS1, GPC5, P2RY6, RGS18, OPN4, SREBF1, SEC61B, UTS2B, CYP4F12, GOT1, HELZ2, LRP8, PTGER1, GRM1, NCOA3, PAEP, GSR, SDC2, QRFPR, CCND1, ABCB1, GRM5, BCHE, LTB4R, CCNC, SCD, REN, CPT1A, NR1I2, SAA1, FOS, ACSL4, NPFFR1, IL2, TRIO, P2RY1, PSMA3, FABP2, OXTR, ALDH2, INS, PSMB7, FA2H, GLUL, ADH6, MED23, PSMA6, CES2, MED10, PSMB10, TRIB3, HMGCS2, PSMC4, APOE, MED16, CASP9, BAAT, LPAR2, HRH1, IL6, F2RL2, EEF1E1, MED17, NOS3, TRH, GPR17, NR1H3, PSMD7, ALOX5, FFAR1, HRAS, MAPK8, NPY5R, SREBF2, CCKAR, PSMD14, ALDH4A1, PSMC5, CLOCK, XCL2, NMS, FDFT1, THBS1, HDAC3, PDIA3, RGS2, SMARCD3, FHL2, ME1, SULT1A1, ADH1B, PSMB1, MED12, PSMB11, HCRT, LARS1, CHAT, CD36, CYP2E1, NPY1R, AKR1B1, CYP4F11, TAC1, EDN1, ERAP1, GLIPR1, TIAM2, ADRA1B, TNFRSF21, HSPG2, PSMB6, MED11, PSMD4, CYP1A2, SELP, NRF1, PSMA5, ARHGEF25, LRAT, GAST, MED6, UGT1A8, GPR65, NFKBIA, GSK3B, PSME4, SOD1, TAC3, NFYA, NR1H2, PLA2G2D, PSMC3, CYSLTR2, CYP2C9, CHD9, CCL2, EP300, BAX, ATF4, PTGER3, ACSL5, ALAS1, UCP2, GPC6, ALDH7A1, MED8, CYP2C19, YAP1, ACSM3, CES1, FADS2, THBS3, ENOSF1, GRHL1, FABP5, MARS1, ACOT1, PMP2, PLA2G5, PCSK1, NTSR2, NFYB, PLCB2, NCOA2, GRPR, GPRC6A, HCRTR1, IRS1, GSTP1, OPRM1, LRP1, PVR, NCOR1, CYP4Z1, EDN3, JUN, PTPN1, FASN, PTGFR, EDNRB, CD1E, MED13, TNFRSF10B, FFAR2, SLC6A20, PSMD13, RELA, ADORA1, ALDH3A2, RXRA, INSR, MED22, PLA2G1B, IL10, TACR1, PLCB3, HTR2C, OXT, FFAR3, NMU, CAT, NMUR2, MED25, AVPR1A, ACOT2, CREB1, F2RL1, APOC3, IARS1, ABCG5, AR, CNR1, PSME2, GCGR, SIN3A, ACSM5, COL1A1, TNF, NQO1, CXCR4, GNA11, LPAR5, MED26, TBL1XR1, DARS1, VEGFA, CDK8, NCOA6, UGT1A3, RRM2, MTRR, AKR1B10, NPFF, XCR1, EGFR, ACSM6, CTNNB1, PCNA, POR, GNAQ, TPO, ADIPOQ, XDH, CA2, BCL2, SLC27A1, PLIN2, BLMH, FFAR4, KISS1, MED27, AKT1, PLAU, ACSL1, NPAS2, MLN, EPRS1, MYO7A, MED4, G6PD, MED19, CARM1, PKM, TPP2, NR3C1, PSMB4, STAT3, TLR4, CYP2D6, PPARG, UTS2, UBC, SERPINE1, ADCY2, ALDH3A1, KRAS, GRK2, FABP1, ABCC1, NCOA1, SIRT1, ACACB, NPSR1, PSMF1, MED18, ACLY, TXNRD1, ALDH1B1, CFB, AHR, ADORA2A, CDKN1A, ACADM, MED15, SEC61A1, NMUR1, SP1, TRPV1, GPC3, GPC1, TBL1X, MT-CYB, MED13L, PROKR1, P2RY10, CHRM5, SDC1, UQCRFS1, GIP, MMP1, PSMD5, LPL, HSD17B1, ACHE, PPARD, BDNF, ADRA1A, ADRA2A, UGT1A10, TLR2, APP, PTGS1, PSMD12, B2M, ALDH5A1, TRAPPC3, RPS6KB1, AIMP2, PLA2G10, COMP, ALDH1A1, ALDH8A1, PSMD9, ERAP2, PRSS1, ALDH16A1, CYCS, HLA-B, GPR132, IL1B, CREBBP, WDTC1, CYP4A11, HIF1A, CYP4X1, ACSM1, HTR2A, CTSS, MED30, PLB1, G0S2, SEC61G, TGS1, RGS19, NFYC, SRC, HLA-G, PSMA4, KARS1, CHRM1, MED1, SLC2A1, CYP1A1, ENPEP, ELANE, CYP2C8, TOP2A, ANXA1, APOA5, ALDH3B2, KNG1, GNRH2, FABP4, KISS1R, ALB, RORA, CPT2, PSMB2, MPO, DRD4, CXCL8, MED31, TEAD2, CALR, TP53, NPY4R2, NFE2L2, SLC7A8, BCL2L1, GNRH1, NR1I3, PDHA1, ICAM1, MED24, C2, PSMD11, PROKR2, PSMA1, CTSG, THBS2, LIPA, KALRN, PSMC1, P2RY2, TMPRSS11D, AVP, PROK2, GGCT, SLC3A2, BMAL1, RBP1, IFFO2, QRFP, HCRTR2, CASP3, NPS, DECR1, HMGCS1, GAD1, SDC4, ACOT4, GLTP, RBP2, NPY2R, CFTR, AGTR1, MMP9, MCHR2, TACR2, PSME1, VCAM1, MLNR, PON1, SLC6A18, HMGCR, CCN2, EDNRA, UGT1A1, GPC4, SLC7A5, MAPK3, ESR1, SDC3, PSMC6, LRP2, FABP3, NTS, UGT1A6, NOS2, ALDH1L2, PSMD2, RB1, POMC, IGF1, RPE65, ACSBG1, ALDH9A1, ALDH1A2, PSMD8, PROK1, THBS4, LDLR, PSMD3, TBXA2R, CNR2, SEC61A2, TEAD3, ACOT7, SLC6A3, PLA2G2E, GPC2, AIMP1, MCHR1, APOA2, COMT, ABCA1, CD1D, PMCH, PSMD6, ACSL6, GRK5, SOD2, ACSM4, GNA14, SLC6A7, PTEN, XCL1, CDK1, PSMD10, WWTR1, F2RL3, GNRHR, EGF, ABCG2, PRSS3, LPAR6, PSME3, CELA1, PEX11A, PRKCA, CYP7A1, APOB, SLC6A15, CYP2B6, ABCG8, SLC27A2, PPT2, MAPK14, PARP1, NMB, MMP2, SELE, PSMC2, PPARGC1A, CYP2A13, OLAH, HLA-C, IGF1R, MYC, QARS1, MED14, MAOA, RPS27A, NTSR1, HTR7, HMOX1, CCK, RGL1, NPFFR2, MED20, GRP, LCAT, GNA15, OPRK1, PSMA7, CASP8, UBA52, APOA1, TRHR, UGT2B15, HTR2B, GCG, TACR3, UTS2R, PIK3CA, SCARB1, MAPK1, EDN2, NMBR, NPEPPS, GNG2, LPAR1, ACAD9, UBB, ALDH1A3, MAPK9, PSMD1, ALOX12, FADS1, LPO, TGFB1, CHRM3, MTOR, KLK3, CNDP2, MED9, F2R, CYP4B1, AGRN, CDK2, UGT1A9, GPR68, LNPEP, MAOB, AGT, UGT1A7, PLA2G2F, HLA-A, PLA2G2A, TYR, FPR2, GOT2, ANKRD1, CCKBR, CYSLTR1, SULT2A1, ESR2, GPR4, ACSL3, CDK19, CYP1B1, PTGS2, CYP4A22, MED21, TRPA1, PSMA8, ABCB4, ALDH1L1, MED29, PPT1, GHSR, SCARB2, LPAR3, PPARGC1B, NDUFAB1, ANGPTL4, PSMB5, PTGDS, BDKRB1, LTB4R2
Column: ijmsv20p0346s1.xlsx-Table_S2-Unnamed_6
Caption: Supplementary tables  Click here for additional data file

Genes (309): FECH, GABRB1, LEP, KRT18, CHUK, YARS1, APOB, SLC17A5, ABCB7, IL6R, HSD3B7, GHRL, NDUFS1, GABRG2, IGF2, SHH, ALDH9A1, GRIK1, CYP3A4, NGF, RETN, GGT1, GABRG1, IFNL4, HAVCR2, CP, TYK2, MAVS, AVP, TSPO, SLC6A3, IL1A, GRM2, SNCA, PI4KA, ABCC2, APOE, NTRK2, ADH6, SLC1A2, RSAD2, TACR1, GABRA2, PSMA7, IL18BP, GRM5, PNOC, BDNF, EGFR, NPY, TNF, POMC, GRIN1, PKHD1, IRS1, HOMER2, GRM8, TICAM1, PEMT, CRHR1, APOBEC3G, CXCL8, CLDN6, HTR2C, FAM24A, CLEC4M, SLC18A2, ADH5, SCD, ADIPOQ, LAMTOR5, WDR45, CHRNB3, IL2, ADH1A, MAOB, NRXN3, CRH, GSTM1, SERPINA1, DLAT, ALDH2, IFIT1, RXRA, PHF3, AFP, GABRA6, ADH7, NR1I2, NR5A2, ASGR2, ALB, EIF2AK2, IRF9, CHRNA3, PECR, DDX3X, SLC25A13, FAH, H2AC18, SLC6A2, ABCB4, TLR4, DRD3, NR1H3, KDM4C, CCKBR, IL10, THPO, RELA, IL1RN, PKD2, DNMT1, JAK1, SLC10A1, TLR2, FOS, AKT2, HFE, TGFB1, MARS1, IFNG, UGT1A1, GATA4, CHRM2, TAS2R16, SEC63, PPARA, OCLN, OPRL1, AIP, MAPK1, IFNA2, PKD1, PRKCSH, GABRA1, CDON, ACACB, IRS2, LEPR, TF, CYCS, ACACA, ASGR1, ANKK1, ADAMTS13, ADH1B, HTR3B, ZNF699, ADH1C, ADH4, ABCB11, NFKB1, MAOA, CPT1A, IKBKG, GANAB, SLC40A1, SERPINE1, MBL2, KIAA0040, AKR1A1, DBH, GRB2, APOC3, TPH1, INS, HAVCR1, CASP3, CPD, PLIN2, PNPLA3, DNAJB11, GABRR2, HTR2A, CD81, GRIK3, MAP3K5, SLPI, IL1B, CHRNB4, EIF2S1, XBP1, GABRA4, ADIPOR1, IRF7, GABRB2, ALG8, MLXIPL, COMT, IL10RB, CHRNA6, UCP2, NDUFB9, PPIG, PPARG, HTR1B, SLC6A4, CNR1, CCL2, CCK, KRT8, PVALB, KRT19, MAPK8, L1CAM, HTR3A, TH, SCARB1, SPP1, ALPP, FYN, HINFP, TTC12, OPRD1, GRIN2A, CCDC85B, MYOM1, FABP1, IFNA1, CXCL1, GSK3B, TBK1, IL22, IFIH1, HGF, MECP2, F3, RBP4, OPRM1, FASLG, ACOX1, SOD2, FAAH, TNFSF12, CYP2E1, SREBF1, PIK3CA, CLDN9, F2, PDYN, GRIN2B, FASN, DRD4, CREB1, MMP9, CXCL10, CLDN1, GAD1, ACADM, PKNOX2, SERPINA3, PRKAA1, LBP, TLR9, DRD1, GABBR1, AKR1D1, GAD2, LRP5, LMBRD1, IL18, HTR7, SLITRK2, PRKAB1, TPH2, NAT2, CYP2A6, GABRG3, DGAT1, ACE, HADHA, ALDH1A1, INSR, TNFRSF1A, SEPSECS, MTTP, DRD2, ATP8B1, TJP2, AHSG, RSF1, STAT3, RIGI, GPT, CCKAR, BAX, ADIPOR2, HTR1A, HCRT, NR1H4, GABRB3, FAS, IKBKB, CHRNA5, OPRK1, GOLM1, CRP, AKT1, ATP7B, IL6, IFNAR2, PRMT7, DDIT3, IRF3, ADNP, ICAM1, NR4A2, ATF4
Column: ijmsv20p0346s1.xlsx-Table_S3-Unnamed_1
Caption: Supplementary tables  Click here for additional data file

Genes (83): CREB1, CCL2, ALDH9A1, COMT, IL2, FABP1, POMC, STAT3, APOE, ACACB, ALDH2, MAPK8, CYP2E1, PIK3CA, PPARA, INS, CXCL8, NR1H3, HTR7, MAOA, CNR1, CASP3, GSK3B, ACADM, IL6, HTR2A, ADH6, PSMA7, CPT1A, EGFR, SLC6A3, TLR4, FASN, SCARB1, ADH1B, CCKAR, ALB, TGFB1, SERPINE1, ALDH1A1, NR1I2, MMP9, TNF, APOC3, ADIPOQ, HTR2C, BDNF, MAOB, UGT1A1, CYP3A4, RXRA, GRM5, IL10, SOD2, TLR2, AKT1, CYCS, CCK, ATF4, SREBF1, SCD, GAD1, DRD4, PLIN2, ICAM1, FOS, OPRK1, CCKBR, AVP, UCP2, IL1B, MARS1, HCRT, BAX, TACR1, OPRM1, MAPK1, IRS1, PPARG, INSR, ABCB4, RELA, APOB
Column: ijmsv20p0346s1.xlsx-Table_S4-The_shared_83_gene_targets_in_both_Qinggan_Huoxue_Recipe_and_alcoholic_liver_disease
Caption: Supplementary tables  Click here for additional data file

Paper: PMC9969510
